Paper: PMC12875706
Source: Rummagene, which extracts columns of genes from supplementary tables. Genes are given as human symbols even where the study used another organism, and not in the table's order.

Column: v1.xml-Table_2-Gene
Genes (11): ATM BRCA2 RAD51B PALB2 BRCA1 CHEK2 FANCL RAD54L RAD51C CHEK1 CDK12
